Paper: PMC6949028 (part 2 of 3)
Source: Rummagene, which extracts columns of genes from supplementary tables. Genes are given as human symbols even where the study used another organism, and not in the table's order.

Column: elife-52004-supp3.xls-TableS3-gene
Genes (2395): CHST3 LGMN EMCN EVA1A STC1 EFEMP2 ALDH2 CAVIN1 TNXB LOX WBP2 SLC13A4 ERVW-1 FOXO4 EXTL2 SPP1 RPS13 PGK1 LIF SVIP ARL2 PACSIN2 MUC15 INSL4 HMGN2 PRDM1 ROBO4 YWHAQ SLC43A3 CXADR UQCRQ MBNL2 HSBP1L1 IRF1 SPOCK1 QSOX1 ARID3A RPS2 COX6C PAICS ACOT9 AMOT AADACL2 TREM1 FNDC4 SINHCAF AP2B1 EEA1 RPS9 NFKBIA FAM229B DCTD RIMKLB GH2 IRF7 SLC25A6 C1orf122 LPP ESD PRUNE2 MAP7D2 SLC35A3 FOLR1 JUNB SH2D4A WTAP VAV3 PGLS RWDD1 CEBPB PEG3 PTPRE PRSS23 ANXA5 MUC1 CXCL1 P2RY6 CHEK2 FAM241A PSG2 ATOH8 CHI3L2 WFS1 AGRN NRK OST4 POLR2G DUSP6 RAB2A TPM2 PLSCR4 MYLK ASPN MS4A4A RPS24 MAP1B TNKS2 EIF1 DCTN2 BBC3 AGTRAP NAV1 PEPD HLA-DPB1 PDK4 SND1 ANAPC13 PPP1R13L ASAH1 SCARB2 UQCR10 RPLP1 TOMM34 SPTSSA YBX3 TJP1 GSTM3 GLB1L2 S100A3 OLFML3 XCL1 CHP1 CHMP5 LTBP2 MAP1LC3A ABHD14B IL2RB SGMS2 LOXL2 HSP90AA1 HTRA1 UPK1B CSRP1 ENTPD6 LDLR PPIC HOXB6 C5orf15 CYC1 RBPMS GPX8 RASD1 HSP90B1 BABAM1 NR2F1 LRRC8A BMPR2 TMEM14A TMED10 JPT1 LAMTOR2 FLT4 KLRC1 SERPINE1 BEX4 ROR2 ATF3 SNX21 SEC14L1 IGFBP6 SGCB GPNMB COASY ELF3 ANG MRPL40 CORO6 SOD3 DAP INMT SLC7A1 C1QC TPPP3 FUCA1 C5AR1 CSHL1 MAFF MRPS34 PAMR1 ATOX1 ISL1 LMAN1 AKTIP ITGB1 GALNT1 TMC5 N4BP3 FAM89A TACSTD2 TXNDC15 CAPN1 MGAT5 LIN28B ETHE1 ZEB2 SLC4A7 S100A6 DSP PRDX5 DST MAMDC2 SLC7A6 BCAT2 CDH1 PSMB2 PRDX4 SH3BGRL SDC1 SLC16A12 HK2 LGALS3BP SLC27A2 TM4SF18 ACSL4 CCL18 MSN PROS1 DSTN ADIRF MYL12A IL33R LIMCH1 LAPTM5 RHOBTB3 FOLR2 GADD45B TALDO1 LST1 WFDC2 ECE1 SWAP70 SFN CLDN10 COL3A1 DSG2 TMSB4X ABI3 SLC29A1 GNAQ COMMD1 CTSH LSM4 CAV1 AFDN MYC YWHAG IGF1 SEC62 S100A11 SLC19A1 FNDC3B RAB32 HAND2 TMEM263 RPL31 CCN2 CSF3R CLDN1 UAP1 BAG2 DDOST ERG28 LPCAT1 DARS1 LGALS9 FOXJ3 RCN3 CCDC25 GDF15 PID1 TM4SF1 UBASH3B CIMAP1B HDGFL3 NFKBID VDAC1 SLC24A1 CYP19A1 TIE1 FLOT2 GADD45A B3GNT7 ZYX DKK3 KRT7 BIN1 AP2M1 ACTG1 CLEC2B IGFBP2 RASA1 PLSCR1 SPINT2 COXFA4L2 SLPI TUSC3 ADRB1 LSR DYNLT1 TRIB1 PSG3 PMVK RDX BAMBI JAM2 GGCT ZNF503 CNIH4 MT-ND1 REXO2 DDX60L NUAK2 MPG C1S C1D C1QTNF1 GATA2 BDH2 OCIAD2 STUB1 VASN PTGES TECR MAF TSC22D1 DKK1 RPL23 GUCY1A2 BTG3 IL1B EMC7 WASHC3 SERF2 TMED2 FCGRT RPL36AL PTGDS MAP3K5 SQOR PARD6B VSIG4 NDN CSH2 UCHL1 AP2S1 GPR157 SFT2D1 SPSB1 COLEC12 PDE2A MLF2 CALR ATP6V1E1 SKAP2 WDR45 CXCL2 HLA-DQA1 FGFR1 ECHS1 CAB39L ITGB5 RPS14 PDE4DIP VCF1 NR1D1 BTG1 SRI FGF2 HLA-DRB5 THBD CRH DMTN DUSP2 ENAH EFHD1 BLVRB EPCAM TBC1D10A STXBP2 ATP2B4 ARID5B RGS2 PRG2 ATP6V0E1 C1orf115 BEX3 TIMM13 NEDD9 RAMP3 IGFBP4 PROX1 FUCA2 KCNN4 FNDC3A MAOB RTN4 CHST2 UGP2 ALDH1A1 PDIA6 FAM3B PDCD5 GAS6 ULK4 LAMA5 PARK7 GZMB PEMT TUBA1B MT2A RPS11 PPP2R5C TSPAN7 CCPG1 KLF9 DDAH2 SCOC WNT2 PHYHIP NICOL1 G0S2 H1-2 MICOS13 TNFAIP1 RGS3 HSPA6 WASF2 CDKN1A PPIA UBC NXN COL6A2 ARL4D NR4A1 PSMB8 ARPC3 GM2A TIMMDC1 PTBP3 PGRMC1 PDLIM3 NEDD8 NFIB RAP1B GAL STAB1 AAMDC BCL2A1 PARP1 BMP7 MS4A6A ANKRD13A RBP1 APOO ERGIC2 ANKRD37 FDFT1 IFT25 P4HA2 FKBP2 ATP5MC3 ECI2 CSF2RA OTUB1 PSTPIP2 PAWR CXCL3 DBN1 RPL5 DLG5 ANXA7 RDH10 RBM47 COL5A1 ADAM12 CCND3 CLCF1 GFUS ITGB1BP1 PNKD GAA PLOD1 AIDA CAMK1 RPL34 FRMD6 GNG11 NECTIN2 ALCAM MAOA CHST14 ITGB4 RAB31 PRCP HINT2 PROK1 LEPR PRR15 PPIF BTBD3 PCNP CISD1 RNASET2 DUSP23 ACKR2 ESRP1 PGF AKAP12 TCN2 PNP FLOT1 CFLAR BLCAP RPL13A SLC37A3 FAM114A1 HLA-DMB CRIM1 CDC50B TEAD1 MLEC SEC61A1 TPM4 CTSL ARC CHMP2A WIPI1 MTLN MEST KANK1 GNA12 ITFG1 TFPI PNRC1 NDUFC2 STRA6 APOC1 SH3BGRL3 FABP5 SOAT1 OGN AKR1C3 RPL32 C1QTNF6 CYP1B1 SLC52A1 LTN1 MAN2A1 CDC42EP5 IER5 RNASE1 IL7R NDUFA10 CFDP1 EVA1C SPRY1 S100P HLA-DRA TM2D1 MSX1 MIF GFPT2 NDFIP2 ADAMTS6 CLMP NDUFAF3 EDNRB KANK3 SLC22A11 MLPH PRKCZ CADM3 CD151 DYNLRB1 ADGRD1 CTNNAL1 GBA1 NDRG1 CNKSR3 CDS1 ZFP36L1 ENPP2 GIMAP1 PRELID1 ROCK2 NAXE GRB7 PTGER2 NR2F6 RBP4 EGFL7 NNMT VAT1 ASRGL1 GALNT11 CCN1 REEP3 CD34 IMPA2 TMX4 F8 NUCKS1 VCAN TMEM258 HMGB3 FLT1 C1orf54 JMJD1C SYT8 CTNNA1 ASPSCR1 NHERF2 NMT2 PSG5 PLD3 GMFG OPTN S100A10 POLR2F TMEM45A FTH1 BNIP3L HLA-DRB1 GZMA PTPN14 CATSPERZ CREB3L2 CAV2 DPYSL2 SELENOS MT1E KDR HEBP1 PTP4A1 KALRN RNF13 CYP2J2 LPAR6 RETREG1 PGRMC2 PLAUR PKIB DNM2 MRPL4 NOG CNPY2 NT5E IFI35 ACSS1 ACTG2 ELOVL1 RHEB DLD DNAJC1 CTSV CAPN2 WT1 LAMB3 NEXN HHEX SNCA LYPLA1 FAP FAM184A IL1R1 MRPL13 CDC42EP1 TUFM SCCPDH SMOX C19orf33 WSB1 FEZ2 MRPL33 STOM OS9 VAMP8 MCM3 POSTN HSD17B2 SLC13A3 ALKAL2 DLG1 PRAF2 HLA-DMA ACTA2 PRSS22 IFI27L1 SH3GLB2 AIF1 CPNE8 SERPINF1 SFTA2 ABRACL HEXB GPBAR1 EMILIN1 RPSA CHCHD1 MME POLR2L FLYWCH2 SLC12A8 UBL3 ODAD3 PLAGL1 ATP5PD IMPDH2 IRF3 TMEM37 POLR1F ANXA1 SKP2 AHNAK DES IFI27L2 PDLIM5 CTSS EI24 PISD H2BC12 KDELR3 RCAN1 SMDT1 CDO1 GALNT15 CLDN4 TGM2 HM13 NDUFA5 FBLN2 RHEX UBXN1 PPFIBP1 MMRN2 MAP7D3 FLNB RPS16 ATP5IF1 ATP6AP2 DLK1 ITGA1 APOD RPL37A HMGN3 ARF1 ADAMTS5 HADHA COX7A1 SEMA3D MTUS1 EDN1 LMO2 ALDOA ADAMTSL4 NDUFC1 SLC26A2 FCGBP RBMS1 BMP1 PPP1R14B ANTXR2 PLEK SYNPO2 MYH9 LYZ LSAMP CLDN19 PSMD14 TGFBR2 NTHL1 RHOF PFDN1 HEBP2 EIF4A2 PPT1 CALM2 UGDH ISLR SERPINB6 PILRA MMP24OS CLIC2 RPS12 ZC3H12A EPS8L2 SIAH2 CDKN1C CLDN5 COX7A2 LGR5 GALNT7 PNPLA2 IQSEC1 ADAM9 S1PR1 NFE2L3 SELENOW TREM2 ARSA LMO4 RPS5 PLAT NBL1 GPX3 MSRB3 C2 DLGAP4 IL1R2 RHOG ICAM1 PALMD RPN2 MAPK3 CAPG RPS23 PKP3 VAMP5 SCNN1A PRPS2 C1orf162 SDHD FRMD4A DAB2 SOD2 DCXR RTL8C SHISA4 OAS1 TMED1 LAMC3 ANO6 FILIP1L AVPI1 ITGA6 BAD CYBA MAN1A1 PSMB5 RPL37 SLC1A5 UBE2D1 PTPRN2 PTPN12 RPS18 PRL CLEC1A DMKN TPM1 RPS21 C7 ARPC1A SSR4 FOSL2 PLP2 YIPF2 KIF21A ESAM TMEM134 MAL2 BET1 LMBRD1 SULF2 EXT2 CIB1 RAD23B TUBA1A GIMAP4 HLA-G COMP NDUFB7 MCFD2 TXN2 STING1 PSG9 SMPDL3A TMEM150C SCP2 OSBPL1A PNPLA8 EBPL ATP6V0B SEMA4C MMP15 DUSP10 ADRA2C ARPC1B ERVH48-1 SPINT1 LYVE1 RAD50 SHISA5 SLC44A4 U2AF1 SDC4 SORBS2 FDX1 PRKAG2 DDB1 ARF4 NREP GABRE GNAS GLRX ITGA5 NPC2 TTC3 NDFIP1 LSM7 PRLR VWF GPR183 PYCR1 ENDOG CD79A PTTG1IP NSG1 CES1 DUSP9 PAGE4 SLC39A7 TYMP PSAP TAGLN2 C11orf96 SRD5A3 FN1 GPR160 RPS29 GGH CD52 TMEM14C F13A1 LIMS2 SCAMP2 F11R TNFSF10 ALDH4A1 TNFAIP2 RPS19 FCER1G PLTP PYGL SLC2A4RG TUBB6 SUN2 EFNB1 SERINC2 FAM174B MYO6 GCSH MRPS6 EGLN3 APCDD1 EVA1B GGT5 RAMP2 LSM3 TIMP2 ATP6AP1 RTRAF TNS3 MMP7 FCGR1A CARHSP1 PSMB1 SIPA1L2 ANXA6 HMGA1 EPS8L1 RPL41 HTRA4 SYNPO COL15A1 IFNGR2 S100A14 MT1F PDIA5 ITPRID2 FBLN1 CD3D PDGFRB SMAD3 THSD7A RPS4X REEP4 RPL19 SDHC MLLT1 PHACTR2 GSTT1 EMX2 NDP LAMB2 SLC5A6 ALPP ID4 MGST2 STS MANF FKBP8 CD320 YWHAE EIF3D FAAP20 ZNG1A SPTBN1 TUBB2A SRGAP2 EGR1 FERMT2 TMEM40 KIF1C CDA ERICH1 FBXO32 TMED3 NAA20 CD14 SMIM14 PARD6G KCTD12 IFITM3 NCSTN S100A12 LIMS1 CCL20 HTRA3 ORMDL1 MT-CO2 RASGRP2 CROT CETN2 IGFBP7 HAPLN1 RPS8 CFAP36 PRDX6 AOC1 PUDP OCLN NFIA CHST7 CHPF MAGEF1 SIGLEC6 IGF2BP3 UBE2A CTHRC1 ATP5F1A MXRA8 RGS1 GPX4 TXN GPRC5A COL1A1 P2RY14 ICAM2 CLU ANXA2 FXYD1 BOK VPS29 LAMTOR4 CLDN3 USP14 RPS26 MRPL23 UFM1 NET1 CTSW CPB1 C1R SYNE1 PSMD4 CLDN7 BACE2 LEPROT RPL6 ARMCX1 TBX1 TINAGL1 IFITM2 C12orf75 ITGB8 SETD7 MZT2B IGFBP3 SERPINH1 KRT23 PCYOX1 HSD17B12 RPL23A AGA PHLDA2 ERBB2 TXNRD2 HLA-DQB1 PEA15 PDLIM1 YIPF3 EGFR MMP2 GSDMD ANAPC16 PAPSS2 HSPA1B CUX1 SLC11A1 ITM2B AP3S1 IL1RAP FAM110A AMOTL2 UNG PEF1 SPARCL1 TMEM69 CDH13 MTCH1 TMCO1 COL5A2 GJA4 CYP11A1 TGFBR1 TPD52 HES2 CUTA CD9 DSC2 EPAS1 NDUFB1 DHRS7 CMC1 SMPD1 SLC25A37 KRT19 ADM SLC7A8 NMRAL1 ISYNA1 STON1 RRAS JOSD2 MET MT-ND5 DNAJB1 MT-ND2 RPL12 MVP MRS2 COPS8 UQCRFS1 ETS2 CYB5R1 OPN3 SLC12A9 SP6 TPBG NFE2L1 EGLN2 CAPNS1 MCC SGPP1 CHMP3 TNFRSF10B PEG10 LY6E TLE6 ISG15 MFSD2A NR2F2 REEP5 RPS15 C6orf132 LGR4 DIPK2B RPL13 NDUFA8 EMP1 C1QA AK3 AQP9 CSTA HSPA1A CD53 SCARB1 SPART TSPO APEH KLF2 SSBP1 EXTL3 ANPEP CCDC85B SAT1 F2RL3 LAMC1 P4HA3 CCL3 ENPP1 RHOB COL6A1 NCOA3 TMEM208 GNG12 EMP2 SVEP1 ANAPC11 PLOD3 PALM MORC4 TMEM179B MRPL12 NFIC LAP3 TMUB1 BIRC3 TENM3 EREG TICAM1 COBLL1 HIGD1A PSG11 CP HMOX1 TBCA ERP29 RPL18 SLC39A8 INF2 OAT PHB2 ACTB RORB TGFB1I1 CITED2 CSH1 NUCB1 MGP GNB2 GAPDH BABAM2 AHCYL1 RPL21 MS4A7 TIMP3 SLCO2A1 IGF2 TPST1 ALDH3A2 TXNIP CCNG2 C3 ATP5F1B RPS15A OSGIN2 NME4 HMG20B MATN2 AFAP1 CNN1 EZR MGLL S100A9 PTMS PLK3 MRPS33 ALG3 KRTCAP2 WARS1 UGCG PGAP6 CLEC7A CKAP4 PERP ZNF292 PPP1CB ABHD11 CDH5 COX5B ACTN4 LTBP1 DNAJC15 ATP5PF H1-10 GYPC TRMT44 SPAG7 RAB11A CD83 FLNA ZCCHC24 ELK3 LIMK2 GXYLT1 SIL1 MT-ND4 CCT7 DAD1 ARLN APLP2 TDRP TMEM167A GRAP RHOQ LY6K PLA2G7 DLC1 SF1 TSPAN13 GPR146 PIP5K1C TRIP10 HSPG2 DPYSL3 IL10RB LLGL2 SLC6A8 IRF6 ISM2 ATP1B1 SSR2 ADAM15 SLC38A9 HNRNPH3 MORF4L2 PGM1 COL4A1 JUP THY1 CFD C12orf57 COLEC11 CCDC107 METRN ECSCR TIMP1 TMED9 PLAC9 ZNF516 ATP6V1F MMP23B CLN5 TFAP2C SYNGR1 CD68 FOS CRIP1 RCN2 FCN1 WWC3 THOC6 GEM RAC1 LGALS3 CCL3L3 TCAF1 CDH11 EMP3 BASP1 PGAP2 FRY ITPR3 RPL22 LAMC2 KDELR2 DUSP14 WFDC1 LAMP1 PHLDB2 GREB1 DUSP1 HTR2B PAPPA NFKB2 AP1S2 IL15 GRAMD2B PDCD4 CORO1A P4HA1 VCP MAP3K13 PDZK1IP1 MAP4 HSD11B1 CD36 QPRT COXFA4L3 SIAH1 CDK6 BRD4 IPO5 TMSB10 SHROOM3 TEAD3 SLC39A13 MUC16 MRPL41 PRKAR1A NECTIN4 NR4A2 MRPS18A PARVB PTK2 GLUL ST3GAL4 ATP6V1B1 RPL36 PFN1 LVRN JUN HTATIP2 PAX8 HOXD8 PDLIM7 GJA5 RMI2 SLC18B1 BNIP3 CLN3 CARD16 NUCB2 DHRS3 SOX4 THBS1 NKG7 UGT2B7 WNT4 CBR1 PKP2 SLC39A14 CAMTA1 FADS3 PGM5 SYNGR2 FBLN5 F10 BZW1 TMEM256 COL4A2 SLC25A5 ALDH7A1 TMEM59 RPL35A SYNM PRELP COX4I1 CLIC3 ATP1A1 SLC49A4 TCTA TGFBR3L PTRHD1 SERINC3 MPP7 CRACR2B CEBPD MCRIP2 NPTN GRN TMEM140 CSF1R STARD10 RABAC1 SELENOP CTSA SPX VCL HDLBP GAS1 RPS27L APP C1GALT1 DEPTOR ADGRL4 CHRDL1 SLC40A1 CHPT1 MMRN1 AK1 CNN3 VPS35 NPR1 CIAO2B GSTM5 PLOD2 HCST H2AC6 ABI3BP ARHGAP29 FBN1 IL32 ADD1 SNCG FHL1 COL17A1 UQCC2 PDLIM4 CAVIN3 DCPH1 MARCKS PPP1R14A GIPC1 ACADVL GCM1 ANGPT2 CYRIB COL1A2 RHOJ LARP6 PLAAT3 VEGFA RASSF6 MCAM TLE5 HLA-DPA1 ISCU TFF3 CLEC4E SEMA6A PSG8 JAG1 SSR1 CD74 PRR5 GIMAP6 MEX3D SNAP23 PRDX1 LSP1 RRAD LIMA1 FKBP7 CCNE1 EHF MT1X FKBP10 GNLY PDGFRA FTL SLX9 GALNT3 C2CD4B AOPEP YWHAH UQCR11 CCND1 CPXM1 IFIT3 COXFA4 MT1A RANBP1 ENG ANXA11 GPRC5C COL16A1 PTPRB ADH5 BSG KCNK6 UBE2K CERCAM FKBP1A TMBIM4 PER1 IDH2 CLEC3B UPP1 C19orf53 SEC61B CPM FCGR3A SYPL1 TCF7L2 ENTPD1 SMTN TACC2 CSE1L TAX1BP3 ZFP36 AFAP1L1 MAP1A RGS10 TSTD1 PLEKHH2 LARGE2 RAMP1 IAH1 ELOB HGF OLR1 NID2 UBE2L6 B3GAT3 NRN1 SMIM22 DAG1 CGA TEX30 TFDP2 MYH10 PTPRF FBN2 NAA38 MT-CYB SMARCB1 MEDAG TRIO NAMPT LAPTM4A GPC3 PTN ADGRG1 OSR2 CLEC11A PRSS8 PGM2L1 SPHK1 S100A16 HYAL2 HES4 COTL1 TAGLN FCGR2A MYL9 CD81 PRDX2 TIPARP RPL39 NELFCD TMX3 H2AJ SERPINE2 PSMA1 SEC61G EIF4EBP1 DNPH1 IDH1 CD46 CCNC ECH1 BANF1 FZD6 NFKBIZ CD47 SMARCA2 ALDH1A2 RSPO3 CST3 LMOD1 NOL3 S100A13 COL21A1 FERMT1 CYB5B TENT5A CD55 BST2 TRIM29 UACA SMIM30 PPP1R7 ABL2 TMEM205 SLC44A2 SPON2 NPDC1 TRAPPC1 CAPN6 CDIPT NTN4 SLC16A3 GPM6A ISG20 EGFL6 MSX2 COMMD4 CCDC69 EMILIN2 TFAP2A RIN2 NOTCH3 SLC38A10 GSDME ITGA3 CTBP2 F2R GALNT18 ST6GALNAC2 RPL8 HNRNPA2B1 TSPAN1 HDDC2 BAIAP2L1 ARGLU1 CFI CRABP2 H1-0 PARM1 ADAM10 URM1 PALLD VGLL3 CKB GBP1 TNFRSF12A PTGS2 PTX3 CSTB GPRC5B TUBA1C PLAC8 YBX1 TMED4 SEL1L3 YPEL3 CFL2 CANX PHLDA1 TMEM219 UTRN TCEAL4 MPZL1 B4GALT7 KRT18 APOLD1 LMCD1 CSF1 HPCAL1 SPARC DNAJB4 GTSF1 LGALS1 CD82 SMAGP CD248 COL6A3 MYCBP CYBB SLC39A6 MKKS PBX1 SLC6A2 ORMDL2 PIR OSMR MBNL3 GNAI1 NUPR1 MSC AGL RAB3IP SLC6A4 APOL1 P3H1 RIPOR1 SERPINB1 EPHX2 HACD3 GLIPR2 PFKP LRP2 CTSZ XAGE3 NID1 CCL5 COL18A1 TNFRSF14 SEMA3C ERLEC1 PI3 CMTM3 SAA1 RPIA PLEC TCEAL3 CHMP1B PLS3 ERO1A IRS2 CREM CALU GSTO1 PLA2G2A TCF21 MT-ND4L A1BG CALCRL DDR2 INHA TEX10 CHCHD5 RGCC HLA-A LAMA4 CXCL16 ANTXR1 SHARPIN P4HB FADS1 GIMAP5 CD59 GJA1 PCBD1 DYNLT3 CAMK2N1 SH3GL1 EIF3L MACC1 RPGR REPS2 RBBP6 PDPN AEBP1 SGCE AKR1B1 ANXA3 AADAC FXYD3 PLIN2 LRATD1 GRAMD2A TLK1 PTPRCAP CRIP2 TP53I13 RHOD MYCT1 CD276 EFNA1 EBI3 BMP5 MTX2 RTL8B RAB9A TRPC4 CD44 SCPEP1 MORF4L1 HSD3B7 PLCL2 RAB34 POLR2I RNASEH2C F3 AHNAK2 BRK1 HSPA12B ADAM19 CCL2 FILIP1 MEF2C SCARA5 UCK2 BMX ECM1 MRPL24 CADM1 CD58 RNH1 MDK MFSD1 RPS25 PLPP1 COL4A5 S1PR2 PPP2R1A ERGIC1 CRYZ C1orf21 TCIM DNMT1 HPGD CTSK SHC1 SSB FIS1 GABRP DEGS1 PPA1 CTSD ALAS1 CA12 GNAI2 ORAI3 EIF3E TGFBI NDUFA6 TSHZ2 LDB2 MAFB LRATD2 PIM3 CKS1B PODXL LGALS14 RPL27A TBX3 CDK2 NIBAN2 MYH14 WNK1 ARL15 RPS27 ENO1 IRX2 SLC66A3 ITGB2 KANK2 F2RL1 ARL4A CLTA LPAR1 RPS3A EID1 VSIR RAI14 YIF1A PIK3CB BZW2 FKBP11 PITX2 RELN LMAN2 DDX5 EPHA2 SASH1 FSTL3 TCF4 DCN FOXO1 CAVIN2 FXYD5 PCOLCE2 SLC43A2 ITIH5 MX1 MT-CO3 RAB1A RGS16 NPW RER1 UBAC1 TMEM98 MFAP5 CLEC14A FBLIM1 SLC2A1 RARRES2 TMEM176B PIPOX LRPAP1 NTAN1 WWTR1 GPR34 PLPP3 PDLIM2 RCN1 COX7A2L LAYN SUN1 RASSF7 WDR13 MT-ND3 PAEP SEMA3A GPX1 PPDPF ANXA4 BICC1 NENF IFI6 HYAL1 A2M MYL12B HES1 RAI2 LDHA PPP1R12A TKT AGR3 HLA-E GSN GNB1 SORBS3 RAB38 VASP RPL14 GABARAPL1 TGFB2 POLR3GL ASAP3 PAM TMBIM1 ANGPTL4 ASCL2 ACTN1 PAPPA2 CTSB SLC75A1 PEBP1 ADAMTS1 NBAS RPL27 INAFM1 LIPA SIGIRR GIMAP7 FMR1 PKM KLRB1 DEPP1 LRP10 CLTB RRBP1 UBTD1 OAF MPP1 MXRA7 CCL21 ARHGEF16 DGKZ LAPTM4B CRLF1 FSCN1 CDCA4 COMTD1 REV3L TUBB CFL1 ZFAT INSIG2 ING1 SLC39A4 CMTM8 SDC2 SELENOM ATRAID DEFB1 CHCHD10 MT-ATP6 EPDR1 PSG6 HSPB6 TYROBP ERRFI1 RHOA APOA1 MGST1 SUMF2 KLF4 NOTUM ADGRG3 VGLL1 ESRRG HCFC1R1 LCN2 IFI27 RCOR1 CD99 MPC2 MGST3 GLDC RPL26 FAM3C SH3BP5 SNTB2 HSPB1 MMP11 CFH COPZ1 CCDC80 SNX3 OSTC TM9SF2 MYDGF COPZ2 FAT1 YAP1 RASGRF2 BCAP29 MATK PXDC1 NUDT16 BGN PCOLCE INSR COX20 MAPK7 CMTM6 CCDC50 ABLIM1 RNF43 PHPT1 PMP22 POLD4 LAIR2 SNX2 CAST CD164 LTAP1 BMP2 SLC16A4 TMEM176A ADAMTS2 CRADD ZEB1 TMC4 ID3 ACKR3 CYBRD1 IER3 SEC11A NDUFS7 PSG4 DVL3 DCDC2 SLC29A3 SFRP1 CPVL TCEAL9 ANP32A NFASC LSM14A ADISSP CD7 RPS7 CCNDBP1 VPS28 CCL3L1 LRP1 MRPS35 VWCE GSTA4 PLCD3 IRF8 PPP1R15A VTN KISS1 AIF1L TMEM150A SAA2 SLC25A3 HLA-B KDELR1 SIK1 IL6 HIBADH CLIC1 L1TD1 TCTN3 TNS1 BRI3 FHL2 PARVA FSTL1 IL17RC MDFI RPL10 NCOA7 OAZ1 VKORC1 CNR1 SGK1 VWA1 AHCY SLCO2B1 CXCL8 MMP14 COMT RPL28 HSD3B1 EFEMP1 SMS LIFR DAXX GUSB LTBP4 NINJ1 S100A8 SBSPON GABARAPL2 APOE DOCK5 EPHX1 RPS20 RAB17 CAT SOCS3 GLO1 CYYR1 RPL7 CRTAP VCAM1 ELN THOC7 RHOC PKIG PRNP DYNLL1 MFAP2 SH3YL1 LAMA3 RNASE6 PTEN HLA-F ARL6IP1 XCL2 CREG1 TSKU APMAP CDYL SERPINA1 AGPAT2 RAB13 SLC25A29 NDUFA12 MAL LDHB GDPD3 ST3GAL5 THAP2 PRRX1 GSTP1 CLIC4 ZNF706 CTNNB1 IGFBP1 PIGT DPP4 GALK1 OMD MFAP4 STXBP6 SEMA5A BCAM SRP14 MYH11 ADAMTS4 ATP5F1E CXCL14 PDIA4 CLIP1 RPS28 IL15RA TP53I3 CERS6 SECISBP2L RPL24 CRISPLD2 S100A1 TFPI2 FGF7 CSRP2 FDPS TMEM230 ATP6V1C2 MFGE8 RALA IQGAP2 EIF4EBP2 STEAP3 CD163 ERGIC3 ANGPTL1 GRINA ACADS SSR3 FGL2 MRPS15 TMT1A MOB2 EHD2 RPL7A EPB41L3 LUM CTTN B9D1 CYB5R3 CTSC AXL VPS35L GNG5 CALD1 ID1 CKMT1B TCEAL8 F5 PAPOLA BMP4 CCT5 HMGB2 FAM167B SH3D19 PDCD6IP DPT IL6ST MYORG RASGRP3 CYSTM1 S100A4 SRCAP SRPX DIO2 KRT8 TNFRSF18 SERPINB9 SLC19A3 TMOD3 HSPB8 RERG HOXD11 PODNL1 PSG1 EIF5A TNNI2 TSPAN5 VIM SERPING1 METTL27 IGFBP5 HSD17B1 NUDT4 GUK1 GADD45GIP1 IFI16 LHFPL6 TMEM123 TPI1 RAP1A TUBA3E RHOBTB1 KLF5 MSLN PRKCSH PFN2 CD200 SRGN KLHL5 COX17 MYL6 CAPS SPI1 CFB RPL15 OBSL1 RTKN NDUFS8 RAB7A WNT5A MASP1 HNRNPA1 GFPT1 CST6 SEMA6D DDR1 TSPAN4 CYP4B1 ATP13A3 ZNF106 ATP5ME CD63 RFK SPATS2L ADI1 CSF2RB SBSN SDCBP IL1RN C1QB HOPX IFITM1 EPHB4 ARL3 LY96 RND3 CRYAB GNG4 AP2A1 RPLP0 BCAP31 ENO2 CD93 SNX4 FXYD6 TNNT3 SWI5 MT-CO1 EPS8 ARHGAP24 ACAT1 ACVRL1 RAB18

Column: elife-52004-supp5.xls-TableS5-ENSG
Caption: Next, we assessed changes due to term and preterm labor in each cell type (**Supplementary file 5**)  Genes differentially expressed across conditions for each cell-type.The columns represent: 1) Cluster or cell-type name, 2) Comparison groups or contrast (i.e., TNL vs TIL, TIL vs PTL), 3) Ensembl gene identifier, 4) Gene symbol, 5) baseMean gene baseline expression as calculated by DESeq2, 6) log2 Fold Change of the first group in column two versus the second group, 7) Standard error estimated for the log2 Fold Change, 8) Nominal p-value, 9) q-value or adjusted p-value to control for FDR. Only rows with q < 0. two are reported
Genes (590): CD59 FBP1 CD163 AKAP13 TSPAN8 GSN HBEGF STAB1 RASGEF1B SLC25A11 CD69 CRIP2 ZEB2 ANTXR1 GNG2 ABL2 CRLF1 SOCS3 GYPC MGST1 FILIP1L TXNRD2 METRNL RHOB GPN3 MAPKAPK2 JARID2 CSRP2 CD6 TNFSF10 RGCC COL21A1 IRAK2 UBTD2 ABCA1 PDE4DIP LASP1NB NFE2L2 UBE2D1 THBS1 TP53INP2 EFNA2 ESAM FNDC10 HSD11B1 SERPINB10 CAMK1 HLA-F RARA TFPI CSRNP1 STX10 GZMH CORO1A BCLAF1 C12orf57 SAMHD1 TRIM6 LTA4H DNAJA4 LGALS13 NFKB2 NKG7 AGAP3 ADGRE5 CD248 MCL1 GZMA PNRC1 IL1A IL6R MIDN GDPD5 KLF5 DLX2 DUSP2 GABARAPL1 CXCL2 MT1F CCNL1 ARPC5 NHP2 ARRDC3 GATD3 OLR1 FAM124A CAP1 TRAPPC2L MMP2 TNNT2 TUBG1 SRGN NEK6 FPR1 FGF18 ENO1 NNMT EPHB2 SH3BP5 C1R LILRB5 IFITM2 CD300E IL33R ADAMTS6 MMP19 SERPINE2 CA2 GCM1 CGA NRXN3 PLEC TNFSF14 MTDH TMEM141 GPCPD1 SLC6A2 ACOT13 TIMM13 F3 HLA-DQB2 ETV3 HSPA1A RHOBTB2 MSX2 MILR1 TPPP3 ZFAND2A CDH5 C1orf115 PLA2G7 COL3A1 DIO2 KLF6 SLC7A5 MMRN1 DDR2 SMG1 TLR2 POU2F2 MAP1LC3A EDN1 ABCG1 LOC124904411 PTPRC SLC27A2 H2AX ODAPH LMNA MATK GDPD3 IRF1 ACTB APOE PKIB FKBP5 NUCB2 HECA MFAP5 TEX29 TNFRSF1B PPARD IL32 CHD1 ZNF267 CXCL13 PCLAF HCST PLIN2 TLE5 SELENOM HMOX1 AHR OGN TNFAIP2 HSD17B1 PPP1R14B PTPN1 PHF1 FCGR2A PCSK6 SRSF5 PRRG4 ITGB3BP HSPA1B CYTH1 CNST POLR3K LGALS14 GPR37 NCF2 BRDT CD7 HLA-DPB1 TMEM176B NR6A1 CADM3 PLA2G2D AHNAK CNOT2 LUZP1 PEG10 IGFBP1 PMEPA1 THBD SESN1 CD96 TTC32 GGH PTGER2 FCGR2B CD3E RBPJ RBM5 EBPL COL6A2 TRAF1 CFLAR DKK1 CDKN2A IQGAP1 PRX SAFB2 CEBPB ARC BRK1 C12orf75 CSF3R TFRC EEIG2 NREP HIVEP1 LGALS4 CPA2 TIPARP SLC30A2 GH2 SELENOP EREG BMP7 ABHD5 CPA4 RBM39 ICAM1 PLTP TSEN15 ABI1 CTSL CLIC3 SFRP1 ATP5MC3 SIK1 CLEC4E RCAN1 GKN1 SAMSN1 PIK3R3 S100A4 LIPA SMIM22 FNDC3B CLEC10A MEST CHST2 MT1X RUNX3 BMP2 ERO1B CRIP1 TNFAIP3 RAPGEF1 PCF11 MME SULF2 KLRB1 RPS6KL1 RFX2 RPS26 FOXO3 CTSS GNLY ANKRD1 ELF1 ANGPTL4 STK17B C1QB SYTL3 ANKRD28 CXCL1 MEF2D EMILIN2 ITGA5 JUND CST7 ZSWIM6 COL5A1 IGF1 GCHFR HSPA5 RBP1 RMDN3 RANBP2 CD3D SERPINB9 ZHX2 SLC7A7 GOLGA8B YPEL2 GJB3 CBX4 SH2B3 CCND2 CD52 PDK2 STAT4 PDLIM4 RNF130 YPEL5 WARS1 RTN4RL2 VWCE BIRC3 AEBP1 OLFML3 DUSP4 PHB1 ARHGDIB PLA2G5 CKLF KRT80 PLD4 HLA-A P2RY11 EGR1 MGST3 RAMP3 NDRG1 CLDN5 TNFRSF10B DTYMK IGFBP2 NFAT5 SPAM1 MAFF GALNT15 KDM6B TUBB TRH TNFRSF12A CPB1 PLAC8 IFI27 MPZL2 MBNL1 MAP3K8 IDH2 HEXIM1 INTS6 GPR183 ELL2 HSPD1 SIK3 STXBP6 SNX9 NR4A2 DCN RGS18 VCAN TNNI2 SDC4 STK17A ZFP36 SPINT1 REL SNAI1 SLC39A14 PTPRCAP GGCT ELF3 PRR3 CXCL8 DOK2 RAD51AP1 MYO7A EMP2 SLC17A8 CABCOCO1 ARPC2 NAMPT CD44 HMGA1 RHOH FOSB ETS2 HLA-DRB5 LDHB B4GALT1 GSDME ZNF676 NFKBIA TXN ST3GAL1 PLSCR4 CBS SRM DPP4 IFITM3 RRM2 TGFBR3 DMKN TNXB LAMA3 BHLHE40 PRSS23 PCK2 KRT6A IL7R RPL36AL CTHRC1 ANKH SERPINE1 SMAP2 SIPA1L1 LPAR6 CLU CD2 PTGDS CXCL14 IL1B FUS PDE4C ADISSP NME1 BTC MRPS35 DEFB1 MLF1 SERPING1 NDUFS8 PHLDB2 KLRC1 PTX3 PTGS1 MTCH2 CHSY1 LSP1 CHD2 TREM2 FABP5 HSPB6 GSTM3 GALNT6 DSG2 GAL CD55 TNFRSF4 PDE4B FOSL2 CYRIA PSMG3 FNIP2 DDIT4L FNBP1 HDDC2 PPTC7 HSPB3 RORA PRPF31 ID2 TENT5A ME2 ATP5F1A IGFBP7 RIPOR1 IGFBP5 MT2A ZNF552 SIGLEC1 MYADM CLCF1 CMTM3 SPP1 PAPSS2 LRRFIP1 ZBTB16 ELL IGFBP4 IVNS1ABP GHITM VEGFA C1QC SLC30A1 DACT3 NFKB1 KLF9 TM4SF19 IL18BP MRPL51 CCN1 COL1A2 TYMS TRAT1 APEX1 THAP2 PNPLA8 ISG15 TCN2 MCM3 RDH11 CLK1 ARL4C MFGE8 SYDE1 CCDC190 SDC2 MYOZ1 SLPI BACH1 C1QA FGFR1 NMT2 RASL11A SEMA4A PELI1 XBP1 CRYAB ARID4B TK1 PLCD3 LYST FDX1 WFDC3 YWHAH TM2D2 TXNDC9 GLIPR1 PAEP DHRS4L2 CTSF LMOD3 HSPA2 GPR132 CD40 PRL WNT4 TMEM106C COL1A1 KBTBD6 FGL2 PTH1R SMAGP C11orf96 TPSAB1 KCNK12 POLDIP2 FAM184A KLF13 C1orf21 TRIM64B BTG1 RABGEF1 SPOCK2 LYPD3 FAM89A TAMALIN HNRNPL LHPP MFAP4 SMPDL3A IKZF4 FAM24B ATP1A4 SLC1A6 FOLR2 C6orf141 FMN1 CD36 SOX15 EMP1 ST3GAL5 CEBPD ANXA1 HSPA6 RGS1 METTL15 MXRA7 IER3 DPT RAD51C MRPL34
